Paper: PMC8866212
Gene lists read by software from the paper's tables and supplementary files (Rummagene). Names were converted to human gene symbols, whatever the organism studied; row order is not kept.

Column: ccr-21-2863_supps5.xlsx-Venn_diagram-Supplementary_Table_S5
Caption: Click here for additional data file
Genes (2441): ALYREF, TFAP4, GASK1B, DCBLD1, ELAVL2, KIF3A, PLXNB1, THY1, CDC50A, FST, VPS13D, FLYWCH1, EMP2, KCNMA1, FOXN3, RGMA, AKT1S1, USP7, SNTB2, FNDC3A, SNAPC1, FUNDC2, PPFIA4, PIK3AP1, NGFR, TMEM107, TLCD2, PRSS12, GABRB3, SZT2, LRP11, PSMD3, HBEGF, GPATCH4, DTX1, SLC35D1, PPME1, STON1, MYCT1, PUS7, BACC1, CALCOCO1, TNFSF15, PPP1R12B, ASPNAT, G3BP1, GDI1, TGFA, DPYSL5, CREM, SHROOM3, ABCE1, OPHN1, GLCCI1, SSU72, ECM1, ROR2, RNF157, SIPA1, GLIPR2, DMBT1, CHST11, PHF2, SFMBT2, ELF1, ASS1, TANC2, BCCIP, SLC39A8, PKD1, BMPR2, NOP58, STON2, PTPRU, CLIP3, CHD6, RAB5B, PGM2L1, TARBP2, MEPCE, ARRB1, ARL8A, CLDN1, SPANXB1, ALDH4A1, LAMP2, UTRN, NOG, PARM1, PPP1R16B, CIBAR1, PRR36, PPFIBP1, ELFN1, ELOVL4, KRT34, CLSPN, ITGA1, MATN3, MDM2, RSPH3, ZNF331, KRTAP2-3, PRKCH, ATF5, C2orf72, RIMS4, YPEL2, PSD3, MFGE8, PARP3, FBXO44, SLC8A2, LRP1, POGLUT3, TMEM263, FSD1, COL9A2, C9orf72, TEX9, ATRNL1, SLC27A2, ADSL, UTP14A, RUVBL2, GXYLT1, HNRNPA0, ATAD3B, MLLT3, CEMIP2, RABEPK, HNRNPA1L3, ARHGAP42, TMEM151A, WNT9A, DHRS13, CAMSAP3, CBX7, MOSMO, PAQR3, NBEAL2, PSMD14, CCNYL1, LGMN, SAFB, RAVER1, CD47, CUL9, CRAT, GLRX, ZFHX2, DDB2, ADCY7, RASSF2, ZNRD2, VGF, NPTXR, HUNK, CNTNAP1, NEFL, BMAL1, FAM234B, GRN, HMOX1, CADM3, PINK1, MACF1, MPHOSPH10, ATP9A, PTPRM, PRAG1, ATG16L2, DYRK3, HNRNPK, RB1, PPM1H, SFPQ, ZC4H2, ATP6V1E1, B3GNT3, GINM1, SRPX, AATF, BCL2L1, PFAS, TSPAN13, NDRG4, FAM111A, MIB2, RAPGEF5, ACP7, AMPH, PPP1R14C, SASH1, ANAPC15, SYNGR3, MAPRE3, TMEM87B, SLC27A1, RNF213, TIMM13, SEMA3E, SFRP1, TPPP, CEP76, SUSD6, OAS3, NOTCH3, ITGA5, TUBA3C, REV3L, TMEM98, MGAM, DOCK9, FJX1, LANCL2, ZKSCAN8, PDCL3, LUM, AKAP5, ADD3, LRRC20, MIGA1, ESCO2, DSEL, NHLRC3, LAMB1, VARS1, NOC4L, MET, PGPEP1, F8A1, ZYG11B, AQP1, CSDC2, DPH2, PSMB7, FRAS1, ZNF275, MTCL3, TP53INP1, ZNF621, BRI3BP, SRSF3, ARL10, DNAJC22, FGD1, PLEKHM3, CMSS1, COBL, SESN1, SEMA3A, TSPAN10, TBC1D9, BZW2, UAP1L1, YPEL3, DMXL1, BANF1, IKZF2, DCTPP1, DYNLT3, TMX3, PTPN22, EIF5B, MAGEL2, MAGEE1, ATP6V0D1, ITPR3, BMP1, GRPEL2, PID1, IL1RAP, SLC30A3, ERAP1, PNO1, LRRC75A, BCORL1, CLGN, MAZ, TNFRSF14, OGDHL, TMCC2, PCDH7, TMEM40, KCNK1, TRMT61A, RABAC1, GPRC5A, PREX1, MFSD6, NXT1, SLC52A1, CXXC5, CPLANE1, GALC, CDC42BPG, DAAM1, SP110, FBN1, PIK3C2A, SNPH, NFKB1, RNFT1, ZNF736, INSYN1, STYX, ABLIM3, FZD1, RBPMS2, EFR3B, GAB2, DBNDD1, MYH15, ATP6V0E2, RSL24D1, CHAC1, LZTS1, TBC1D2B, SHF, RINL, DNM3, RCAN3, PRICKLE2, DCHS2, ADAMTS10, TMEM25, ORAI3, BCL7A, EPHB3, PDIA4, IL17RB, UBXN7, PLD3, ENPP4, IL7R, WDR74, CYLD, SNX33, STAU2, AKAP12, ACAP3, NGDN, ELAPOR1, TINAGL1, FOSL1, ZNF516, BOP1, FIBCD1, JAG2, SLC46A1, SEMA4D, SLC12A8, DUS3L, GTF3A, SCARB2, TMEM132A, STEAP2, IFNLR1, PRIM1, ECE1, GPRASP2, DNLZ, VWA5B2, U2AF2, ZNF469, PRMT1, MAGEA4, PTGFRN, KAT5, PLAC1, TMEM126A, STIM1, PARP14, CTSZ, DSG2, PFKL, SPIRE2, EIF4A1, HSPA1B, CPNE2, HEBP1, FGD6, LINGO1, COL5A1, SPIDR, POLR1G, SDC1, CYGB, RNASE7, PPAN, MRPL54, KRT8, MRPS7, NUCLEOLIN, FDXR, ZFP90, CXADR, ACAD11, PCOLCE, TFB2M, FGD4, SYNE2, MELTF, TXNRD2, C1orf226, XDH, ARPC4, OBSCN, RBM12B, MRPL9, SORL1, REEP2, SEC14L2, RPL9, THRB, B4GAT1, ZMAT3, CROT, PSMB3, OCRL, SLC18A2, BRSK1, CTNNBIP1, SEMA3G, MSI2, GAMT, RALGDS, NFKBIE, DST, PDCD5, SFI1, PRKCE, FTL, MRPL12, SLC26A11, ZNF107, MITF, PLD1, DNASE1, HDAC5, RTL5, SYNGR1, CYTH4, MOB1B, ACHE, NOTUM, POLR1C, RNF43, LYSMD3, PCSK5, NYAP1, ATP6AP2, SP140, GINS4, NISCH, CSRP2, TBC1D2, TMOD2, NOB1, PSMD13, PLEKHB1, SET, RRM2B, P4HTM, HS1BP3, URB2, NHP2, ORAI2, CCDC14, DKC1, C21orf91, MAGED2, SORBS1, EXT2, SRPX2, UNC13A, ATP8A2, NTN4, DDX49, ERBB3, APOL3, MARCO, HSD17B14, SIDT2, ZNF260, SLC3A2, TYRO3, RNF152, PTN, LDHA, BEX4, ARHGAP44, PARP10, TMEM63B, PLEKHH1, DSCC1, PDE5A, ENDOD1, GSN, MTURN, MT1E, APRT, APOL6, SHMT1, EIF6, WSCD1, PIM1, VGLL3, RFLNB, ZDBF2, ABHD4, TMEM65, ZCCHC24, RASAL1, NECTIN1, ANKRD9, NCAM1, SLC25A29, PI4K2A, TP53I13, CHMP2B, DHRS11, MAMDC2, SNX16, CCDC93, PRR14L, CYFIP2, PLCXD2, BCAM, KCTD11, SPANXC, RBM14, ARHGAP5, ZSCAN18, DOK4, BYSL, ZFHX4, MTLN, BBX, IGDCC4, MMP14, TAFA2, TTC28, IRGQ, CSTA, ZFP92, STAT2, ABHD12, YBX1, NKD1, ATP5IF1, OSBPL2, PPP1R14B, MAN1C1, SF1, SHANK1, DHX37, LAPTM5, RUSC1, THOC6, CDK18, N4BP2, SRGAP1, S100A6, BBS7, PAG1, ZNF623, SEL1L3, KIF20A, ALDOA, ADM2, HSPG2, OGFRL1, NEK9, TMEM255B, ZFYVE16, MYC, RETSAT, MAP1A, ANO6, DDR2, IFRD2, TRIM38, VWA5A, TTLL3, SANBR, KCNK6, TBC1D10A, SMARCC2, CRELD2, ABHD8, CLN6, KREMEN1, NRIP3, PADI3, TMPRSS3, GPX3, MRPL3, MATCAP2, SERPINA1, COL17A1, GALNT6, PPP1R3C, CRIP2, BTBD19, ADAM22, CDK5R2, POLR2E, RIMS3, C1QBP, POLQ, MMP2, CCPG1, MAPK8IP3, SYNGAP1, DGKK, ARHGEF26, RAVER2, SYT11, MT2A, TTC39B, CPEB4, DNAJB14, BRD4, HNRNPA3, FGF11, CDK19, ADCY6, TTC27, C1QL4, KRT15, CBL, TMEM44, KIFC2, INPP5D, PFKFB4, RSL1D1, UBE2QL1, ARHGEF2, ITGA2, IGLON5, PKIB, CLIP2, SH3BP2, GALNT5, PTPN13, SMIM14, NFKBIZ, FBXO2, EDEM1, TMF1, ELAPOR2, SPTBN2, KIF13B, MINK1, UBIAD1, ODC1, CTCF, CKS2, OBSL1, GPRC5B, ATP13A3, SMO, PLCG1, DCK, SLF2, EPAS1, ADI1, HK2, MAP7, CLSTN3, DHTKD1, SAMD9L, EFNB3, CDC14B, KLC3, HOOK2, PCBP2, LRATD2, SCAMP1, CFDP1, DUSP5, MGAT3, PLK3, EML2, CSPG5, RPS6KA4, MRPS28, TOMM6, SMARCA2, SCCPDH, EXOC6B, C2CD4C, PLS1, RNF182, DNAJC6, FNBP1, SLC23A2, TIMM10, APOBEC3B, ABCG1, TULP3, MAPK11, EXOSC5, PTS, FKBP14, GM2A, GPC4, INPPL1, HIP1, EDA, MOXD1, CRMP1, CCNE2, NPEPL1, NPC2, EIF2AK3, VAMP5, GPR153, TBC1D22B, TSSC4, FLRT3, PLIN2, HOXB6, TLE2, EHD2, NOMO2, METTL16, ALDH1L2, B3GNT5, SAMD12, DNMBP, FOXO1, ACSS3, APOBEC3C, ZNF217, BACE1, ITGB4, ONECUT2, EFEMP1, WWC2, PARP9, H6PD, SLC1A4, PXDN, ZNF22, SHROOM2, CGNL1, MAP3K20, EFNB1, WNT5A, USP49, KCNN1, LYST, CEP85L, MATN2, ZNF787, PDPK1, LRRC45, CDS1, IFI30, PLPPR2, FGF2, PPP2R5B, FSCN1, CFAP251, H1-2, TMC6, JPH2, IDH2, SLC16A2, CRELD1, DSE, TRAF1, COL4A5, NR1D2, CCDC85C, ARHGEF6, ADGRB1, SLC2A3, AFF3, EPN2, TSPAN11, KIAA1671, TATDN1, PABPC4L, THSD1, MPP2, UNG, RAB8B, GPNMB, MED12L, CA2, PLEKHG1, SLC47A1, NUP210, SRM, MYO7B, SESN2, B3GAT3, DRAM1, CDC42EP3, KHK, PDLIM3, MIEF2, PSMA3, TMEM245, ADISSP, STMN3, FBXO22, KIAA1614, POLE3, PTBP1, AGRN, NOP14, NOTCH1, PLOD1, CCDC86, SYTL5, TOP1MT, SDC3, NAGK, ZNF699, BTN2A2, ADAMTS12, GRAMD1B, HNRNPR, NIFK, PHTF2, SRCIN1, APAF1, LIF, ZC2HC1A, ARHGDIA, SLAMF7, CACNB4, CDKN2D, SCN8A, DHX15, STYK1, CASP10, CCT5, CC2D1A, CSMD3, RALGAPA2, NBL1, SAMD8, CHRAC1, OXR1, GABARAPL1, IQSEC2, ILF3, ANO2, ARHGEF40, DCAF13, INO80D, MAML2, CRABP2, MAP3K12, TDRD7, ASAP3, TMEM181, ADCY9, CYBRD1, SLC9A7, NLGN2, LSM7, HEATR5B, RELB, KCNK3, NEMP1, IGSF8, MRC2, SGCE, LMTK3, PKHD1, TUBG1, AP1S3, MANSC1, MEGF9, RBM3, PITPNM3, USO1, THEM6, PHIP, PLEKHA8, ALG3, NINJ1, IPMK, DNAJB4, CASK, MRPS2, ALG10B, ABCA2, DNAJC3, FASTKD2, MTA3, KLHDC8B, PCMTD1, PDCD11, MPP7, RPS2, TXNL1, TCIRG1, KIF3C, RDX, SH3PXD2B, GGT7, HS6ST2, LANCL1, EPG5, SCN4B, DGAT2, IGF1R, SMARCB1, IL1R1, SIRT2, PATJ, TRIML2, ADA, HNRNPD, GFM2, ADAP2, PSMA4, SPOCK1, GID4, GDF15, HNRNPA1, ITFG1, STK31, SYNCRIP, GAS7, GAA, CFAP58, SLC35A3, SLC4A3, LPIN2, CAVIN2, ANO5, CHST1, NCOA7, NID1, GRWD1, STPG1, GDPD5, LZTS2, CCNG2, DDX39A, AK6, RNF144A, SDK2, CTU2, RRP1, CSPG4, APLP2, CIC, SLC48A1, KDELR3, ANP32B, HDAC11, CREG1, GSDME, MRPL20, PAPSS1, NYNRIN, URM1, FGFR3, LMO7, SLC5A6, CYP26B1, KCNA2, ATOSB, CELSR3, AIMP2, FZD4, ALPK3, NMNAT2, TENT5C, KLF9, HAGH, ADCY1, COL1A2, EMB, EMX1, SLC26A2, MRPL21, TENM4, TNRC18, TOMM40, EPHX1, MMP16, EEIG2, PLEKHA2, KCNN4, NOP56, RBMS3, ARMCX2, BLTP3A, ITPKA, FAM171B, CEP162, RAB3B, NBPF1, ABCB9, PLPP3, EIF3B, FADS1, PLEKHG2, SNU13, HSDL2, GPR137C, NPM3, JCAD, LIMD1, CABLES2, FBXO41, NOL10, FAM168A, MCTP1, KLK6, SWAP70, CDH24, TCEAL9, PDP1, MAVS, ADRM1, LIMCH1, ARHGAP26, DONSON, KCNC4, SLC7A5, CUEDC1, PITPNM2, CHD5, PAPSS2, CORO2A, SHANK3, C1RL, GADD45GIP1, PARVG, COL12A1, PSMA6, FANCI, ITGAV, KARS1, COL16A1, ISG15, C8orf33, APLP1, ADGRV1, INKA2, NRG1, CDYL2, PSMA7, PLCD1, OLAH, SPC24, SLC35G2, ROS1, FRRS1, PROCR, HSPA12A, INPP4A, CADM1, EIF2AK2, C1S, PLK1, GPR4, ALDH1B1, PCBP4, PSTPIP2, SAMD14, TRIM22, RPL24, SERBP1, HSDL1, APBB1, THBS1, SNN, AMOT, FRMD6, ZNF283, CBARP, NDRG2, BTG2, HDGF, SYT2, PUF60, XIRP1, PCYOX1, AIF1L, STK17A, GGT1, S1PR3, DMXL2, SOCS4, ILDR2, LRP4, SLC19A1, PLEKHH3, IL24, SHOX2, VPS13A, TUBB4A, FHL2, CEP295, F2RL1, CMTM4, ZBTB4, SPATS2, CACNA2D4, COL4A1, POLR3E, DKK3, NIPAL4, GNAZ, IL2RB, STARD10, UNC5B, PHF19, PPM1E, LAT, EPB41L4A, TSHZ2, RBMS2, INTS13, MMP15, PARD6G, ATP10D, CRYAB, CDV3, FEZ1, CES2, CDR2L, GTF3C2, ADAMTS2, SLC12A7, LAMA1, NADSYN1, TBC1D8, RAD23A, DPYSL2, EFHC1, DHRS7, SNX10, GNS, SECISBP2L, MOB3B, PLEKHA1, CASP4, FKBP10, H2AC6, SLC49A4, PRRT3, EPHB6, PTPRH, LRP5, MAMDC4, PALM, RDH10, EFEMP2, MCM7, LMTK2, SIN3B, OSBP2, ASIC1, TCAF1, C21orf58, TP53BP1, PLBD2, ZNF347, HES6, RRM1, KCNG3, COTL1, CYRIA, CLSTN2, SLC44A1, PDE1C, PAPPA2, HNRNPM, RTN1, PLXNA3, TRIOBP, CEP120, SPIN4, VAT1, PLCL2, NIPSNAP1, TMEM170B, ACAP2, SMYD5, MAP3K9, PLAT, DCHS1, PTK7, EMG1, THSD4, SESN3, GFPT1, KANK3, CDIP1, FAM171A2, IQANK1, NFATC4, PRPF19, EXPH5, HAUS5, FAM161A, DHX9, EIF3J, KDM6B, NTNG2, MRTO4, ABHD10, MARK4, PDZD2, CCDC186, PJA1, FADS3, GCC2, HADH, CD274, RHBDL3, ZBED6, PPL, HEPHL1, CDK2, DTX4, ZNF280B, STAT6, EPS8L2, C14orf132, INO80, TNK2, CEP152, MAST1, MAN2A2, TCF19, NOL4L, NPM1, TFEC, KCNQ3, LPL, TOM1L2, MIX23, ARHGEF25, LRRC3, SBK1, RGS9, RAN, MYBBP1A, HECTD4, EIF5A, PNMA2, HSPE1, PLEKHA6, GREB1, GNAL, SCP2, ANXA2, SNX7, OSGIN2, ATN1, MYO3A, TMEM229B, CPT2, CERCAM, SLC2A12, PQBP1, PPARG, PDZD4, HNRNPL, FARSB, PLEKHA7, SUPT7L, AREG, DMTN, AEBP1, SRSF4, LRRN1, NIP7, CASP8AP2, APEX1, SNRPD1, SEMA4F, PAK1IP1, KLHL36, BCLAF1, CTSV, TRPA1, ASF1B, MUC3A, PTMA, PRCP, SMPD1, CCNB1, RPS19BP1, HR, MGAT4A, MYO1E, SYTL1, EEF1AKMT4, AFF4, PDPN, SUN3, PIANP, NEDD9, DENND2C, IDH1, RHBDF1, TMOD1, TRIM3, POLH, LZTS3, ATM, RPL35, CXCL16, RAB11FIP4, INSIG2, NIPAL3, ADAMTSL3, DACT3, ANKRD13A, AARSD1, EHBP1L1, VPS37D, B4GALNT3, TIMP2, FREM2, CKB, INPP5J, MAP3K7CL, PTMS, GRHL3, HCFC1, TENT5A, CYTH1, CCP110, CDC20, KNTC1, ELOVL7, SYTL2, PPP1R9A, RIPOR1, ECSIT, QTRT1, COL22A1, JUP, PGF, FGF21, HOXB13, SLC44A3, SHFL, SH3BGRL2, ARL5B, TANC1, SLC30A4, LRRC4B, TXNL4A, TRPV4, DDAH1, SPSB4, SH3TC1, HNMT, DIP2A, CCSAP, CD82, TM7SF3, KIF5C, DYNC1H1, CPE, EEF1A2, DNAJC2, NGF, ABHD3, XPC, SYNJ2BP, MYO1D, GPR155, E2F2, LIMK2, MLLT11, F2RL2, DIPK1B, GLRB, DNAAF11, LRBA, MYORG, CLDN12, PLAG1, RAP1GAP2, GAR1, THRA, LAMA5, RARG, RNF114, DGKA, GCH1, PPM1D, BMS1, GDF11, TRMT1, AGAP2, EML6, SLC25A45, RUNX2, KANK2, ARG2, FUT1, PDLIM1, PTPRE, PPIF, PADI4, FAM13C, NT5C, DCLK1, CTBS, TNFSF9, STRA6, YWHAE, RTKN2, NES, GSG1, CAVIN1, LRCH2, GUSB, CHRD, MCRS1, ENO1, CASKIN1, PPARD, SPAG1, PWWP3B, TMEM255A, ZFYVE1, USP16, CAPN1, IPO4, NOC2L, LMAN1, LRP10, SYTL4, KLHL42, TMEM38A, LSR, RRP9, RRAGD, PITPNM1, UBE2L6, PLXND1, ATP8B2, SHISA4, ABCA13, CSRNP2, RNF169, BEX3, ACSF2, SYNC, AVEN, TPP1, ACTB, PTGFR, QPRT, ADAMTS7, DTX3L, PASK, OLFM1, NXN, ADGRB2, ABCF2, SCN5A, PGM5, NEO1, ERC1, TCP11L1, MTSS2, LIMA1, ACBD4, DLG4, PDZD7, PSMA5, PGAP4, FMN1, FOCAD, RASEF, DOHH, H3-3B, CRACD, GPC2, RRP12, TEAD2, GSE1, EWSR1, GPR180, HAPLN1, IGSF3, AKAP9, PIEZO2, ATP11A, B3GNT2, KLHL24, SNX27, CREBL2, MOSPD1, PLXNB3, PAQR5, HCN3, USP11, MON2, SORT1, ZDHHC23, GNL3, KIFBP, IL10RB, SDF2L1, NACA, ARPIN, ZACN, CD46, RIOX2, SNTA1, KCNB1, FKBP9, REL, PRKD2, PCNX2, F8, GRIP2, BRWD3, PSMB9, MANF, ANO8, ZNF711, TJP3, PIGU, P4HA1, TBXA2R, BAIAP3, ALDH2, NCF2, UBXN11, CHRM4, CAMK1, NOVA2, SLC25A36, WDR46, MLC1, FZD6, PLEKHF1, STXBP1, SEH1L, NLN, NAT10, LRRC4C, PSMC2, ZSWIM8, PDK2, CPD, POGLUT2, GARRE1, CD9, SIX4, SLC44A2, TCEAL8, NEU1, EPB41L5, HSPBP1, WDR43, UTP18, CCDC167, VAMP8, SUGP2, FGFR1, IQCE, LARP6, MICALL2, SLC38A10, NRXN2, TMEM63C, OPTN, SSBP1, RHBDD2, APOL1, SV2A, VPS13B, IGFBP7, DSP, ABCD1, DCAF17, MAPK9, LIN7A, PIP4K2C, ATP11B, YRDC, ATP6V1A, SSH1, KIRREL2, NUPR1, RBM47, SEMA6B, SLFN5, FBXL16, PLIN4, SLC35E2B, OPCML, HEATR1, TMEM47, MRPL1, PAK1, PLXNB2, EVI5L, ATOSA, SSC4D, PRKCD, ATP2B4, FBXW7, GLI2, FOXD1, REEP6, DENND3, NDUFAF4, PLEKHH2, FAS, GCOM1, FOXO4, FOXO6, HOXC13, TAGLN, MAN2B1, OSBPL3, ZNF284, SYNE1, DCAF5, TNIK, PRKACA, FANCA, MCC, SH2B2, AK1, WHRN, APP, ARSA, SGTB, LOXL3, SYT17, AIG1, CERS5, USP35, FAM114A1, ACTBL2, ZNF611, COL6A2, GOLGB1, IQGAP3, VANGL2, NIPSNAP2, ZFTRAF1, DNAJC1, SYTL3, TRANK1, MCRIP1, TSPAN1, UNC119, ERBB2, SSH3, STOM, SOS1, LTBP1, RHPN1, KCNH3, NSG1, ARHGAP20, TCF7L1, ITGAX, FYCO1, CMIP, ZFP36L1, ZNF646, PABIR2, ITM2C, CARD11, SULT1A1, ZNF385A, CALHM5, ARC, KCNH2, TTBK2, RAPGEF3, ERFE, NOL11, DCAF1, SOS2, NNT, SLC22A17, FUS, PRELID1, DYSF, PSMC4, ECH1, CMBL, LPIN3, VIM, IL11, RANBP1, MMD, PHKA1, PEAK1, MTHFD1L, TAP1, PCK2, PRSS16, COL11A1, SLIRP, P3H2, TSPAN9, LTBP4, CSGALNACT2, NOLC1, DZIP1, HLA-C, KISS1, DSN1, ITIH5, ABI2, ADAM23, UAP1, RRS1, WIPF1, H2AC11, BRD2, MIMS2, STX16, TTC39A, KDM5B, FAM8A1, CRISPLD1, CRAMP1, IL32, DHRS2, TMEM63A, GALNT15, BIVM, E2F7, FILIP1, SGSM3, SH3GLB2, PGCKA1, P2RY1, CCHCR1, CDC42, ENO2, CA11, LYPD5, TMEM54, MAP4K2, ELFN2, MAST4, DPYSL4, DTD1, PRMT5, ARID3A, TWNK, CIRBP, CACNB3, ARVCF, SMARCA1, YJU2, BLVRA, RCC1, SGSM2, SMIM10L2A, MMP19, TFPI, ANKEF1, MAOA, SALL2, NAV1, TMED8, DNM1, PCNX1, VPS13C, SPRED3, RAC1, MRPS12, CAMK4, TMTC3, NECTIN4, CLIP1, TCEAL2, TUG1, BICDL1, TFDP2, MCAM, ALDH6A1, CACNA1H, MCF2L, SAMD9, COL6A1, EMID1, CCDC12, HNRNPDL, VASH1, LYPD6, LGR4, THBS4, MGAT5, AMOTL1, CAPN15, PYGO1, CLUH, COBLL1, SLC25A40, SCD5, NFKBIA, SLCO4C1, CADM4, AFAP1, NAA40, LRP3, WFS1, SSNA1, KIF21B, SLC25A42, UBXN4, COL13A1, BLVRB, PDGFRA, NOL7, TESK1, PI4K2B, PGAP1, SAPCD2, PYGL, EBPL, LNPEP, NFASC, BRME1, RPF2, PIDD1, PKP2, IGF2R, TPM1, LAT2, MMP3, TIAM1, KMT5C, ZNF468, APBA1, OSBPL9, ZNF780A, TNFAIP8, NSFL1C, CD163L1, FGFRL1, GALNT16, SNRPN, MYO18B, FUCA1, HAPLN3, TMEM8B, EPS8, CBFA2T2, MRPS24, PABPC4, HACE1, PHB2, TWSG1, CTSF, MYRF, SCARA3, MINDY2, PCYOX1L, TBC1D16, HSD17B10, PUM3, CYP24A1, AGPAT2, MAST3, NCOA5, HCN2, PPIC, ITGA7, PLCB1, RAB23, ZBTB41, HNRNPA2B1, SUGCT, SSX2IP, PFN1, IL17RD, COL18A1, DNAJB5, PSMB8, MCM5, ETS1, E2F4, MYOF, GNAI1, CEACAM1, UNC13D, CNN1, USP5, ALOX5, TIMM50, FBLN1, MATCAP1, TRO, SMPDL3B, REST, COL4A2, WDR77, FOXP4, NPAS2, MORC4, TPBG, KITLG, ENC1, DGKH, RAD51C, NAB1, UBE4A, FLT4, ELP3, GPSM1, PLCD3, PTPRS, SIAE, SGPP1, TOX2, TBC1D8B, BTG3, SRSF2, FYN, MRAS, IFT80, LTBP3, PTPRN, DDAH2, STAG3, RERE, OTULINL, PEX1, COX17, TOMM22, HNRNPF, ZBTB2, TENT5B, ZNF620, NLGN4X, NEDD1, LGALS3BP, C1R, SLC12A4, PLEKHA4, ACSS2, EHHADH, INSR, MYLK, CAMK1D, HLTF, H1-0, RPS27L, SLC16A3, AKR1B10, MTCL2, BRIP1, SLC4A11, SNAP29, LEPROT, CCND3, PTP4A2, PBXIP1, GPR161, OTUD3, ANKRD1, DCPH1, DAAM2, PRKAA2, FBXL18, TMTC1, MYO18A, TRIM2, DERA, TUBA1A, DLG3, BAHCC1, NCKAP5L, OSTM1, PDGFRL, DOK5, AMDHD2, TAX1BP3, TRIM28, MYEF2, COL3A1, TSR1, DYNC2H1, MT1X, NXPH4, BICC1, GAREM2, UBE2S, SATB1, SLC40A1, CEP78, PPARA, RUSC2, DDX56, HEG1, DACT1, LRRCC1, WDTC1, ATF3, SLC2A10, PDK4, CD109, SEMA3B, EPOR, SLC29A4, LHFPL6, TMT1A, NPR2, CHRNA3, CCDC124, BBS2, PARD6B, LIPA, CCDC82, DDX18, PACSIN2, C10orf88, PSMB1, PTPN2, IKBIP, DRAXIN, DNASE2, EPN3, SERPING1, SGTA, CAPG, VLDLR, TUB, SLC35F2, GPR3, SHISA9, NRF1, NAA15, PAPPA, SLC22A15, PHLDA1, ALAD, ARMC6, LMBRD2, GPRC5C, DCUN1D5, CSGALNACT1, EBI3, TP73, NR4A1, JPH3, NOL6, PKD2, NRBP2, CHML, KLHL23, WDR4, UGGT2, TIGAR, REEP1, NELL2, NUCB2, HP1BP3, ZYX, ANKRD42, DIXDC1, MANBA, GDAP1, MYBL1, KMT2C, FBN2, AGBL5, LAMP3, ASTN2, SIPA1L3, RAB11FIP1, PELI3, RAB29, NHERF1, RGL1, HPCAL4, MR1, ZBTB46, PDGFRB, PRDX5, FLG, DIRAS1, LRRC1, PJA2, CACNG7, CNTFR, MAGED1, KPNB1, FAM78A, HNRNPUL2, ULK1, TOB1, ENGASE, ABCA7, HIPK2, BABAM2, TSGA10, RPS6KA1, MNS1, TMX2, LTV1, ABCB1, MBD2, TMEM236, SPEG, TCERG1, SYVN1, RP2, ETV5, CEP131, USH1C, NPDC1, ITGA6, PBX1, STRIP2, CELSR2, PABPC1L, MRPL15, NOP16, PMM2, GALNS, CEP68, MOV10, KREMEN2, PES1, CHST6, RCBTB1, SCN2A, RAB27A, COL4A4, STBD1, CRYBG2, DHRS3, EPB41L1, TRPM4, CCDC85B, AFF1, SGCB, UTP20, ESM1, TEP1, CLIC1, MROH1, FXYD6, MEIS3, LMNB1, TANGO2, CAPN5, ITM2B, RTN2, PRAF2, ARID4A, GTPBP2, CD3D, LOX, ARSI, ANXA6, L2HGDH, B4GALNT1, RASSF4, HLA-F, COL7A1, CLEC11A, INPP1, GDE1, PPRC1, SCAPER, DDHD1, KCNG1, SERPINB7, RBM24, TMEFF1, DMKN, TP53INP2, MRPL47, LOXL4, EHD3, WDR18, SLC67A1, GYG2, DAZAP1, TP53I3, ACTG1, CDKN1A, RORA, PPIH, MYO6, SEMA4G, CEP97, IMP4, NTN1, TSPAN33, SOCS7, ACAT2, H1-10, SMIM7, MAN1A1, SLC22A23, SRF, LPXN, RPS6KA6, ARFGAP3, INHBE, NRP1, HELZ2, SH3BP1, TLR4, SERINC2, TMEM59L, YPEL5, MIB1, FBXL17, MSI1, MYH10, TUBB2B, USH1G, NCKAP5, PCLAF, HPSE, MEGF10, HGH1, SOAT1, NATD1, DDR1, TMEM41B, RAB43, C2CD3, SART1, TTC3, DAB2IP, CDCP1, STARD4, RPIA, MBNL2, ANXA3, TP53I11, MYCBP2, P4HA2, PFDN2, FNBP1L, EBNA1BP2, CSF1, LAMB2, ULBP2, ARAP1, LRATD1, TMEM106C, RAB6B, CAMK2D, C1QTNF2, SNRPC, BRD3, CCDC3, HNRNPU, SCFD2, PLXNA2, PUS1, HNRNPC, ABHD15, MAFA, TLR3, SLC16A12, SLC31A2, WLS, CD34, CD70, ARMCX3, PSMB6, ERF, EZR, MAGOH, TOMM20, PAPLN, NBPF8, WIPI1, SH3PXD2A, ADGRG6, TRIM5, WDR3, CHST12, SRSF1, POLA2, RAB15, CHERP, TMEM94, PTDSS1, ZNF704, PRDX1, CRLF1, GPR162, BMP7, RMI2, PAIP2B, SLC5A3, SCRN2, GALNT8, KATNBL1, AOX1, VCP, ZNF718, SPATA20, PXMP4, EMP3, SLC12A6, SEMA3F, WBP2, NEURL1B, SYT16, SURF6, TLCD4, MGST2, HECA, VPS51, ARSJ, ADGRA2, SCPEP1, DOCK4, AUTS2, MLST8, AKAP11, SEZ6L2, SPX, SELENON, MRPL4, WDFY3, CORO1A, LNPK, BLTP1, LPAR5, KALRN, RECK, TCEAL3, PSMD11, C11orf98, HIVEP3, ALDH7A1, STK4, BEX1, H2BC12, KLHDC7A, NTPCR, SMIM3, CYCS, SAMHD1, MAN2B2, WWTR1, ODF2L, NLRP10, HSP90AB1, PACS1, ACVR1C, SMOC1, TBCB, PPP1R26, SLC16A7, MEGF8, CNBP, LPCAT3, MAL2, SPTLC2, UBE2H, MAPK8IP2, LBH, CFL1, CSNK1G1, PSMD1, GPR132, LITAF, RBM19, CERS6, IL22RA1, FNDC4, KIAA0513, HCN4, ABTB1, GSTK1, ZNF554, KAT2B, RRP15, RASD2, PRRG4, ARL6IP5, NME4, RNF215, ZNF28, ATP2A3, HOXB3, LOXL2, SERPINB5, HNRNPAB, GULP1, ATP13A2, BEX2, MAP3K10, DOCK6, TTYH3, YAP1, NOS1, LYAR, EIF5AL1, FBLIM1, RYR1, RNF126, MDGA1, INSL4, PLCE1, SCEL, SCAMP5, C5orf24, SPTB, PHETA1, CCDC148, DNAJA4, NACC2, NIPA1, FAM111B, AK3, GRAMD1A, ASAP2, MYH2, COL1A1, KDM4B, FBL, DHFR, CACNA1G
